Paper: PMC3769476
Source: Rummagene, which extracts columns of genes from supplementary tables. Genes are given as human symbols even where the study used another organism, and not in the table's order.

Column: nihms-434076.nxml--Associated
Caption: Tables 2 and **3**  MetS SNP association with phenotypes and their gene annotation at 17p12 QTLSNPs within 1 LOD reduction from the linkage peak were tested against the 42 phenotypes. For phenotypic abbreviations, see Table 1. SNPs were mapped to genes and the known functions of these genes summarized, based on data from the NCBI build 36 human genome assembly. Annotations were determined at the position and within 250kb up- and downstream of the associated SNP. Data shown in column “−Log10(p)” are levels of the highest association. The QTL-specific significance threshold based on the effective number of SNPs was ρα=0.05=3.63×10−5, −log(p-value)=4.361. Prioritized biologically relevant genes are shaded in gray and SNP associations that exceed statistical QTL-specific significance threshold are bolded. MAF, minor allele frequencyWeightNM_001001684MYOCDHS3ST3A1RICH2CDRT15TNFRSF13BTRPV2AK123100COX10PMP22TGHS3ST3B1MPRIPAdiponectinCDRT4COPS3
Genes (13): TRPV2, HS3ST3A1, MPRIP, CDRT4, HS3ST3B1, TG, CDRT15, COX10, ARHGAP44, MYOCD, TNFRSF13B, PMP22, COPS3

Column: nihms-434076.nxml--Annotated
Genes (16): FGF12, COPS3, LPP, ATP11B, COX10, NLGN1, IGF2BP2, MCF2L2, ARHGAP44, MPRIP, PMP22, HS3ST3A1, TBL1XR1, MYOCD, TRPV2, TNFRSF13B

Column: nihms-434076.pdf-1-Nearest_gene
Genes (9): NAALADL2, NLGN1, SENP2, XXYLT1, EPHB3, TBL1XR1, MB21D2, IGF2BP2, HRG

Column: nihms-434076.pdf-2-Nearest_gene
Genes (11): OSTN, DRC9, MCF2L2, ATP11B, SOX2, NDUFB5, TPRG1, FGF12, FAM43A, ST6GAL1, CLDN1

Column: nihms-434076.pdf-3-Nearest_gene
Genes (7): CDRT15, MYOCD, PMP22, HS3ST3A1, ARHGAP44, TRPV2, TNFRSF13B

Column: nihms-434076.pdf-4-Nearest_gene
Genes (9): HS3ST3B1, TNFRSF13B, COPS3, PMP22, ARHGAP44, CDRT4, HS3ST3A1, MYOCD, MPRIP
